Paper: PMC3562209
Source: Rummagene, which extracts columns of genes from supplementary tables. Genes are given as human symbols even where the study used another organism, and not in the table's order.

Column: 1471-2164-13-633.nxml--Gene_name
Caption: most frequently bound RNAs (≥75% of all RNAs used) for further domain analysis (Table **1**)  Common RNA binding proteins and their conserved domainsDomainsCIRBPSFRS13ACPEB4PTBP2TIA1TIAL1RBMS3PTBP1PCBP2NOVA1PCBP1QKIKHDRBS2KHDRBS3ZNF385bMBNL1ZC3H10TARBP2RPA1UNGKCNAB1STK40PAGE1NUDT16L1
Genes (23): CIRBP, CPEB4, KCNAB1, KHDRBS2, KHDRBS3, MBNL1, NOVA1, NUDT16L1, PAGE1, PCBP1, PCBP2, PTBP1, PTBP2, QKI, RBMS3, RPA1, SRSF10, STK40, TARBP2, TIA1, TIAL1, UNG, ZC3H10
